Gene lists read by software from the paper's tables and supplementary files (Rummagene). Names were converted to human gene symbols, whatever the organism studied; row order is not kept.

Genes (1514): A1CF, AAK1, AARD, AASDHPPT, ABCB10, ABCB5, ABCC2, ABCC9, ABCD2, ABHD13, ABHD17C, ABHD6, ACACB, ACADL, ACER3, ACIN1, ACTBL2, ACTMAP, ACTR10, ACTR6, ACVR1C, ACVR2B, ADAM10, ADAM17, ADAM22, ADAMTS5, ADAMTSL3, ADCY2, ADD3, ADH5, ADI1, ADIPOQ, ADPRH, ADSS2, AEBP2, AFF2, AFF3, AFF4, AFG2A, AGO4, AGPAT3, AGPAT5, AHDC1, AKAP13, AKAP19, AKT1S1, ALDH1A2, ALG9, ALKBH5, ALPK3, ALS2, AMACR, AMER1, AMFR, AMPD3, AMPH, ANAPC1, ANGEL2, ANK2, ANKDD1A, ANKRD11, ANKRD12, ANKRD18A, ANKRD33B, ANKRD55, ANKS1A, ANP32E, ANTXR1, AP1S3, APLF, APOL6, AQP11, AQP4, ARFRP1, ARHGAP19, ARHGAP21, ARHGAP28, ARHGAP29, ARHGAP5, ARHGAP6, ARHGEF26, ARHGEF35, ARID4A, ARIH1, ARK2N, ARL15, ARL4A, ARL6IP1, ARL8B, ARPC3, ARPP19, ARRDC3, ARSK, ASAH1, ASB15, ASB4, ASNSD1, ASPH, ATAD2B, ATAD5, ATF7IP2, ATG2B, ATG3, ATG5, ATL1, ATL3, ATP11C, ATP2A2, ATP2B3, ATP6V1G3, ATP8A1, ATP9A, ATRNL1, ATRX, ATXN1, ATXN3, ATXN7, ATXN7L1, AZIN1, B3GALT2, B3GAT1, B4GALT6, BACE1, BACH2, BBS5, BBS7, BCAP29, BCAR3, BCL11B, BCL2L15, BCLAF1, BCOR, BCORL1, BCR, BDP1, BEX2, BMI1, BMP2K, BMP3, BMP7, BMPR2, BOLL, BPNT2, BRWD1, BRWD3, BTBD3, BTBD8, BTF3L4, BZW1, C17orf75, C1GALT1, C1orf21, C21orf91, C2CD2, C2CD4A, C2CD4B, C2orf66, C2orf68, C2orf69, C3orf38, C3orf70, C4orf51, C6orf132, C6orf47, C9orf40, CABLES2, CACNA1A, CACNA1B, CACNB4, CACYBP, CADM2, CALB1, CALM1, CAMK1D, CAMTA1, CAPN7, CARD8, CAV1, CAV2, CBL, CBLN2, CBX1, CBX3, CBX5, CCAR1, CCDC117, CCDC169-SOHLH2, CCDC68, CCDC71L, CCDC88A, CCL28, CCNA2, CCNT1, CCNYL1, CCSER1, CD164, CD36, CD47, CD72, CDC14A, CDC27, CDC42BPB, CDCA4, CDCA7, CDCA7L, CDH10, CDK6, CDYL, CELF1, CELF2, CELSR1, CENPH, CEP63, CEP97, CEPT1, CFAP418, CFHR5, CFTR, CHCHD7, CHD6, CHD9, CHML, CHMP2B, CHMP4B, CHORDC1, CHRAC1, CHST14, CHSY1, CKS2, CLASP2, CLCA2, CLDN12, CLEC1A, CLINT1, CLOCK, CLPX, CLTC, CLU, CLUH, CLVS2, CMTM3, CNBP, CNEP1R1, CNGB3, CNKSR2, CNOT6L, CNTN1, CNTN4, CNTNAP2, COG3, COL15A1, COL19A1, COL21A1, COL25A1, COL5A1, COL5A2, COMMD3-BMI1, COX15, CPEB1, CPEB2, CPLX1, CPNE3, CPNE8, CPSF2, CPSF7, CPT1A, CRADD, CREB1, CREB3L2, CREB5, CREG2, CREM, CRLS1, CRMP1, CSDE1, CSK, CSMD3, CSNK1G1, CSNK1G3, CSRNP2, CSRNP3, CSTF3, CTBP1, CTF1, CTNND2, CTSC, CTSS, CTTNBP2, CUL3, CUL5, CWC15, CWF19L2, CXADR, CXCL14, CXCR4, CXXC4, CYBB, CYCS, CYP1B1, CYSLTR1, DAXX, DAZ1, DAZ3, DBN1, DBT, DCAF4L1, DCC, DCDC2, DCP1A, DCT, DCTN6, DCUN1D1, DCUN1D3, DCUN1D5, DDHD1, DDX3X, DDX3Y, DDX46, DENND4C, DEPDC1B, DESI2, DGCR8, DGKB, DGKH, DHX33, DIDO1, DIP2A, DIRAS2, DIS3, DIXDC1, DKK3, DLX1, DMD, DMRTB1, DNAJA2, DNAJB14, DNAJC27, DNM3, DOCK9, DPP8, DPY19L1, DPY19L4, DPYSL3, DR1, DSCAM, DSEL, DSG2, DTL, DTWD2, DUSP19, DUSP3, DUSP7, DYNC1LI2, DYRK1A, DZIP3, EBF1, EBF2, ECHS1, ECT2, EDA2R, EDEM3, EDIL3, EEF1A1, EEPD1, EFNB3, EFR3A, EGFL8, EHMT1, EIF1, EIF2S2, EIF4E, EIF4E3, EIF5, ELAVL1, ELAVL2, ELK4, ELL, ELL2, ELMOD2, ELOVL5, EML4, ENAH, ENOPH1, ENPP1, ENPP2, ENTPD1, ENTPD7, EPAS1, EPB41L4A, EPC1, EPHA5, EPM2AIP1, ERAP1, ERAP2, ERCC6, ERLIN2, ERMAP, ERP44, ESCO2, ESX1, ESYT2, ESYT3, ETNK1, EVI2B, EVI5, EXOC1, EYA4, EZR, F2RL1, F9, FAM120A, FAM13A, FAM149B1, FAM161A, FAM168B, FAM169A, FAM20B, FAM3C, FAM53B, FAM53C, FAM76A, FAM76B, FAM81A, FAM91A1, FAN1, FAR1, FARS2, FAT1, FBXL2, FBXL3, FBXO11, FBXO22, FBXO28, FBXO33, FBXO45, FBXW2, FBXW7, FCHO2, FER, FERMT2, FGF5, FGFR1OP2, FGFR3, FGG, FHDC1, FILIP1, FJX1, FKBP1A, FLI1, FMN1, FMNL3, FMR1, FNBP4, FNDC3A, FNIP2, FOS, FOXA2, FOXJ2, FOXJ3, FOXO3, FPGT, FRK, FRMD4B, FRMD6, FRS2, FSAF1, FSTL1, FTHL17, FTO, FUT4, FUT9, FYCO1, FZD4, G2E3, G3BP2, GABARAPL2, GABPB1, GABPB2, GABRA4, GABRB1, GABRB2, GABRG1, GADD45A, GALNT1, GALNT4, GALNT9, GATA6, GCA, GCLC, GCNT1, GDPD1, GEMIN2, GEMIN5, GFPT1, GFPT2, GFRA1, GIMAP2, GJA1, GKAP1, GLCCI1, GLCE, GLI3, GLIS1, GLRA3, GLYATL2, GNAO1, GNAQ, GNAT1, GNB2, GNB4, GNL3L, GNRHR, GNS, GOLGA4, GOLGA8H, GOLGA8J, GOLGA8M, GOLT1B, GPAM, GPATCH2, GPC4, GPLD1, GPR155, GPR22, GPR63, GPR75, GPR85, GRK6, GSK3B, GSPT1, GTF2A1, GTF2IRD2, GTF2IRD2B, GTF3C4, GUCY1A2, GYG2, HACE1, HAPLN1, HAPSTR1, HBS1L, HCFC2, HCN1, HDAC4, HDAC9, HECA, HECTD2, HELB, HELZ, HEMGN, HERC1, HERC4, HERPUD1, HERPUD2, HIF1A, HIF1AN, HLF, HLTF, HMGCS1, HNRNPA3, HNRNPC, HNRNPH2, HNRNPH3, HNRNPR, HNRNPUL2, HOOK3, HOXB7, HS3ST3A1, HS3ST3B1, HS6ST2, HSD17B12, HSPA12A, HSPA4, HSPA8, HTR5A, HYCC2, HYPK, ICOS, ID4, IER3IP1, IFI44L, IFNGR1, IFT56, IFT70A, IFT80, IFT81, IGF2BP3, IGSF9B, IKBIP, IKZF1, IKZF2, IL10, IL12B, IL17RB, IL1A, IL1R1, IL6R, ILF3, INHBB, INO80D, INPPL1, INSIG1, INSIG2, INTS15, IPMK, IPO7, IPO9, IQCJ-SCHIP1, IQSEC3, IRAK1BP1, IREB2, ITGA6, ITGAV, ITPR1, ITPR2, JAG2, JAK2, JAKMIP2, JMY, JPH1, KANSL1, KAT2B, KAZN, KBTBD8, KCMF1, KCNC1, KCNH8, KCNIP4, KCNJ3, KCNN3, KCNS2, KCTD10, KCTD12, KCTD14, KCTD15, KDELR2, KDELR3, KDM6A, KDSR, KIF2A, KIF3B, KIF5C, KLF4, KLF6, KLF7, KLF8, KLF9, KLHL15, KLHL24, KLHL25, KLHL28, KLHL4, KLHL8, KLHL9, KNTC1, KPNA4, KRAS, KRIT1, KTN1, L2HGDH, LARP1B, LARP4, LCLAT1, LCORL, LCP2, LEKR1, LEMD3, LEPROT, LIN7A, LIN7C, LMLN, LMO3, LNX1, LONRF2, LPCAT3, LPL, LPP, LRP6, LRRC1, LRRC27, LRRC28, LRRC49, LRRC58, LRRC8A, LRRC8C, LRRTM3, LSAMP, LSM12, LSM8, LTBP1, LUC7L2, LUZP1, LYRM7, LYSMD3, LYST, LZTFL1, MACC1, MACIR, MACROD2, MAF, MAFB, MAGEA10, MAML1, MAN2A1, MAP3K2, MAP4, MAP7, MAPDA, MAPK10, MAPK4, MATCAP2, MATR3, MBNL1, MBOAT2, MBTPS1, MCC, MCHR2, MCTS1, MDFIC, MDM4, MDN1, MECP2, MED13, MED13L, MED23, MED28, MED4, MEF2A, MEIS2, MEX3B, MEX3C, MEX3D, MFAP3L, MGAT5B, MICAL2, MID1IP1, MIER1, MIER3, MISO1, MITF, MMAB, MMD, MMGT1, MMP2, MN1, MOB1B, MORC4, MOSPD1, MPHOSPH9, MPZL2, MPZL3, MRC1, MREG, MRPL20, MRPS10, MSI1, MSI2, MSL2, MSMO1, MSTN, MTDH, MTHFD2L, MTM1, MTPAP, MTSS1, MTX3, MUC15, MUC19, MYEF2, MYL1, MYO1B, MYO5A, MYOM1, MYT1L, N4BP2L1, N4BP2L2, NAA30, NAA50, NAB1, NAP1L2, NAV2, NAV3, NBEA, NBR1, NCOR1, NDUFC2-KCTD14, NECAB1, NEDD4, NEK7, NEMF, NF1, NFAT5, NFATC2, NFATC3, NFE2L3, NFIA, NFIB, NFKBIA, NGF, NHLRC2, NINL, NIPA2, NIPBL, NLK, NNT, NOG, NOL4, NOL8, NOS1AP, NOTCH2, NOVA1, NR3C2, NR6A1, NRG1, NRK, NRXN1, NTN4, NUAK1, NUDCD1, NUDCD2, NUDT12, NUDT16, NUDT4, NUFIP1, NUFIP2, NUP188, NUP214, OCLN, OLAH, ONECUT2, OPHN1, OPRK1, OR7A5, OSBP, OSBPL10, OSBPL8, OTUD6B, OTX2, OXR1, P2RY1, PABPC5, PAFAH1B2, PAG1, PAGE5, PAIP1, PAIP2B, PAK4, PALS1, PAPOLA, PAPPA, PAQR5, PARD6B, PARG, PARP16, PATZ1, PAX6, PBRM1, PBX2, PCBP1, PCBP2, PCBP4, PCDH11X, PCDH15, PCDH7, PCDHGA12, PCGF3, PCGF5, PCLO, PCM1, PCNA, PCSK1, PCSK5, PDE10A, PDE4D, PDE7B, PDGFRA, PDK3, PDK4, PDS5B, PELI2, PEX10, PEX13, PEX5L, PGAP1, PGM2L1, PGM3, PHC3, PHF12, PHF2, PHF20L1, PHF3, PHF6, PHIP, PHTF2, PI4KB, PIAS1, PIAS2, PIGN, PIK3CA, PIK3CB, PIK3CG, PIK3R1, PIK3R3, PIKFYVE, PIP4K2A, PITPNB, PITPNC1, PITX2, PIWIL4, PJA2, PKNOX1, PLA2G12A, PLAG1, PLAGL1, PLCB1, PLCG2, PLCXD3, PLEKHB2, PLEKHM3, PLK2, PLLP, PLRG1, PLXDC2, PMPCB, PNPLA4, PNPLA8, POC1B-GALNT4, POFUT4, POLE2, POLR1F, POU2F1, POU3F2, POU4F1, POU4F2, PPFIA2, PPIG, PPIL4, PPM1A, PPM1B, PPM1D, PPM1K, PPP1R12B, PPP1R14B, PPP1R3D, PPP1R9A, PPP2R5E, PPP3CA, PPP3R1, PPP4R2, PPP6R3, PPTC7, PRCP, PRDM10, PRDM2, PRDM5, PREX2, PRKAA1, PRKAA2, PRKAR1A, PRKAR2B, PRKCE, PRKX, PRLR, PRMT6, PROS1, PROX2, PRPF38A, PRPF40A, PRRC1, PSIP1, PSMD11, PSTPIP2, PTAR1, PTBP2, PTBP3, PTCD3, PTCH1, PTEN, PTGER2, PTGER3, PTK2, PTPN12, PTPN4, PTPN9, PTPRG, PTPRR, PURB, PURG, PXDNL, PYCR1, QKI, RAB11FIP2, RAB11FIP4, RAB22A, RAB23, RAB27B, RAB30, RAB31, RAB33B, RAB3C, RAB40B, RAD21, RAD23A, RAD23B, RAD51AP1, RAD54L2, RALGPS2, RALYL, RAN, RANBP3L, RAP2A, RAPGEF2, RAPGEF5, RAPGEF6, RAPH1, RB1CC1, RBBP8, RBL1, RBM24, RBMS3, RC3H1, RCAN3, RCC1, RCHY1, RDH16, REEP3, REEP5, REST, REV1, RFK, RFPL4B, RGS22, RGS3, RGS4, RHOA, RHOB, RICTOR, RIMKLB, RIMOC1, RIMS3, RLIM, RMND5A, RNF11, RNF111, RNF138, RNF14, RNF149, RNF168, RNF19B, RNF2, RNF207, RNF212, RNF217, RNF38, RNF6, RNF7, RNGTT, RNPS1, ROBO1, ROBO2, ROCK2, RPGRIP1L, RPIA, RPL36A-HNRNPH2, RPRD1A, RPRM, RPS16, RPS27L, RPS6KA6, RPS6KB1, RRAGD, RSBN1, RTN1, RTN4RL1, RUNX1T1, RUVBL1, RYBP, RYK, SAMD8, SANBR, SAR1A, SASS6, SATB1, SCAI, SCAMP1, SCG2, SCHIP1, SCML1, SCML2, SCN9A, SDC2, SEC22C, SEC61B, SEC62, SEC63, SEL1L, SEMA3A, SEMA6D, SENP7, SEPSECS, SERBP1, SERINC5, SERTAD2, SESN3, SESTD1, SET, SETBP1, SETD6, SETDB2, SF3B1, SF3B3, SGCZ, SGIP1, SGPL1, SH3BGRL2, SH3BP2, SH3GL2, SH3RF1, SH3TC2, SHPRH, SIK1, SIPA1L2, SIRAL1, SIX4, SKIL, SLAMF1, SLBP, SLC10A7, SLC15A2, SLC16A7, SLC19A3, SLC1A1, SLC1A2, SLC1A3, SLC22A16, SLC22A7, SLC25A16, SLC25A21, SLC25A24, SLC25A32, SLC25A36, SLC25A44, SLC26A4, SLC28A3, SLC2A13, SLC30A1, SLC30A5, SLC30A6, SLC31A1, SLC33A1, SLC39A10, SLC39A12, SLC43A2, SLC44A1, SLC44A5, SLC45A4, SLC4A10, SLC4A4, SLC4A5, SLC5A1, SLC6A11, SLC6A3, SLC7A11, SLC8A1, SLCO4C1, SLITRK6, SLMAP, SLU7, SMAD4, SMAD5, SMAD6, SMARCA1, SMARCD1, SMNDC1, SMYD2, SNAP23, SNRPD3, SNX27, SOAT1, SOCS4, SOCS6, SOHLH2, SORBS2, SORT1, SOS1, SOX15, SOX9, SP3, SPATA13, SPATA22, SPC25, SPCS1, SPCS2, SPIN3, SPIN4, SPINK7, SPIRE1, SPOCK1, SPOPL, SPRED1, SPRY2, SPTLC3, SRGAP2, SRP14, SS18, SSR1, ST18, ST3GAL6, ST8SIA3, STAG2, STAM2, STARD3NL, STAT1, STK17A, STK39, STK4, STMN2, STOX2, STRBP, STRN, STT3A, STXBP5, STYX, SUB1, SUDS3, SULT1C4, SUSD5, SV2B, SYNCRIP, SYNDIG1L, SYNE2, SYNJ1, SYNJ2BP, SYPL1, SYT15, TAF4, TAF5, TAF9B, TAL1, TANC1, TAOK1, TAOK3, TAPT1, TBC1D14, TBC1D16, TBC1D19, TBC1D30, TBC1D8B, TBCCD1, TBL1XR1, TBP, TBX18, TBX22, TC2N, TCF20, TCF24, TCF7L2, TCHP, TDG, TEAD1, TET1, TET2, TFDP3, TFPI2, TFRC, TGFBR1, TGFBR3, THAP1, THAP2, THAP5, THBS1, THG1L, THOC2, THRAP3, THSD7A, THSD7B, THUMPD1, TIA1, TJP2, TKTL2, TLL1, TLL2, TLR4, TM9SF2, TMCO1, TMCO5A, TMED4, TMED5, TMED7, TMEM107, TMEM123, TMEM129, TMEM132B, TMEM135, TMEM139, TMEM158, TMEM167B, TMEM192, TMEM196, TMEM33, TMEM38B, TMEM39A, TMEM41B, TMEM45B, TMEM50B, TMEM71, TMEM80, TMT1A, TMTC1, TNFSF13B, TNNI1, TNPO1, TNRC18, TNRC6B, TOMM20, TOP1, TOP2A, TOP2B, TOPORS, TOR1A, TP53BP1, TP53INP1, TPBG, TPR, TRAF6, TRAM2, TRAPPC1, TRIM2, TRIM33, TRIM44, TRIM52, TRIM59, TRIM60, TRIP11, TRIP12, TRMT5, TRPC1, TRPC5, TRPM3, TRPM7, TRUB1, TSC1, TSC22D2, TSN, TSPAN2, TSPAN3, TSPAN5, TTC13, TTC28, TTC38, TTC39B, TTPA, TUBE1, TWSG1, TXK, TXLNA, TXNDC9, TXNRD1, TYW3, UBE2A, UBE2D1, UBE2G1, UBE2L3, UBE2W, UBL3, UBR2, UGT3A1, UGT8, UNC45B, UQCC4, UQCC6, UQCRB, USP12, USP15, USP24, USP25, USP33, USP38, USP48, USP49, USP9X, UTP23, UXS1, VAMP2, VARS2, VASP, VEZT, VHL, VIM, VPS13C, VPS37A, VTA1, WASF1, WASF3, WDFY1, WDR17, WDR26, WDR36, WDR37, WDR47, WDR48, WDTC1, WEE1, WNK3, WNT16, WNT3, WNT5A, WTAP, WWC1, XPC, XPO4, XPR1, XRN1, XRN2, XTBD1, YAF2, YES1, YIPF6, YOD1, YPEL2, YWHAE, YWHAZ, YY2, ZBTB10, ZBTB14, ZBTB20, ZBTB33, ZBTB41, ZBTB44, ZBTB5, ZBTB7A, ZC3H12B, ZC3H12C, ZC3HAV1L, ZDBF2, ZDHHC15, ZDHHC17, ZDHHC21, ZEB1, ZEB2, ZFAND3, ZFAND5, ZFHX3, ZFHX4, ZFP36L1, ZFP69, ZFPM2, ZFR, ZFX, ZFYVE28, ZIM3, ZKSCAN8, ZMAT1, ZMAT3, ZMYM4, ZMYND11, ZMYND19, ZNF100, ZNF12, ZNF148, ZNF189, ZNF19, ZNF22, ZNF229, ZNF236, ZNF24, ZNF260, ZNF264, ZNF267, ZNF275, ZNF276, ZNF277, ZNF280C, ZNF281, ZNF304, ZNF333, ZNF334, ZNF347, ZNF37A, ZNF41, ZNF451, ZNF484, ZNF492, ZNF507, ZNF516, ZNF519, ZNF528, ZNF529, ZNF561, ZNF569, ZNF578, ZNF582, ZNF608, ZNF615, ZNF616, ZNF652, ZNF658, ZNF662, ZNF670, ZNF680, ZNF681, ZNF711, ZNF713, ZNF716, ZNF736, ZNF750, ZNF80, ZNF831, ZNF91, ZNHIT6, ZPBP2, ZPLD1, ZXDB, ZYG11B, ZZZ3
Column: 12967_2024_5876_MOESM7_ESM.xlsx-hsa-miR-548ar-3p-Unnamed_6

Genes (46): ALPK3, ARHGAP6, C6orf132, CACNA1A, CHST14, COL5A2, COMMD3-BMI1, CPLX1, CTF1, DBN1, EPAS1, GADD45A, GALNT9, GATA6, GNAO1, HS3ST3A1, INHBB, KAZN, MAFB, MEX3B, MEX3D, MGAT5B, MN1, NAV2, NOG, NOS1AP, NUAK1, PAK4, PPP1R14B, PTPRG, PXDNL, PYCR1, RIMS3, RNF207, SDC2, SIK1, SMAD6, SOX15, TBC1D30, TJP2, TMEM129, TMEM158, YPEL2, ZMYND19, ZNF264, ZNF750
Column: 12967_2024_5876_MOESM7_ESM.xlsx-hsa-miR-548ar-3p-Unnamed_14

Genes (1337): A4GNT, ABCB5, ABCC5, ABCF3, ABCG4, ABHD13, ABHD2, ABI2, ABL2, ABTB2, ACACB, ACOX1, ACSL4, ACSS2, ACTR1A, ACTR2, ACVR2A, ACVR2B, ADAM10, ADAMTS3, ADAMTS5, ADAMTS6, ADAMTSL1, ADAMTSL3, ADAP1, ADCY5, ADGRD1, ADGRL1, ADNP2, ADORA2A, ADRB2, ADSS2, AEBP2, AFF4, AGO1, AGO4, AHCYL2, AHNAK2, AJUBA, AK4, AK9, AKAP12, AKT3, ALDH1A3, ALDH6A1, AMER1, AMMECR1, AMMECR1L, AMOT, AMOTL1, ANK2, ANKIB1, ANKRD11, ANKRD13B, ANKRD33B, ANKRD46, ANKS1A, ANKUB1, ANLN, ANO3, ANOS1, ANXA11, AP1S2, AP2B1, AP5B1, APLN, APP, AQP11, AREL1, ARFGAP2, ARHGAP12, ARHGAP20, ARHGAP32, ARHGAP5, ARHGDIA, ARHGEF12, ARIH1, ARL2, ARL3, ARMC1, ARMC8, ARMCX2, ARMH4, ARPP19, ARRDC4, ASB1, ASB7, ASH1L, ASNSD1, ASPNAT, ASTN1, ATF6, ATG13, ATG14, ATG4B, ATG9A, ATP13A3, ATP1B4, ATP4B, ATP5MC3, ATP7A, ATXN1L, ATXN2, ATXN7L1, ATXN7L2, ATXN7L3, ATXN7L3B, AVL9, AXIN2, B3GNT2, B4GALT1, BACE1, BACE2, BACH2, BAG4, BCAP29, BCL11B, BCL2, BCL2L2, BCL7A, BCL9L, BDNF, BHLHE41, BMPR1A, BMX, BNIP5, BOLA3, BORCS6, BPIFA1, BRK1, BTAF1, BTF3, BTG2, BTLA, BTN1A1, BTRC, BZW1, C11orf24, C11orf68, C12orf76, C15orf40, C1QL3, C1orf21, C1orf226, C2orf42, C2orf72, C5orf63, C8orf58, CA8, CAAP1, CAB39, CABLES2, CACNA1E, CACNA2D1, CACNA2D4, CACNB4, CACUL1, CADM1, CALU, CAMSAP1, CAPRIN1, CAPZA2, CARD10, CARM1, CARNMT1, CASK, CASR, CAST, CASZ1, CBFA2T3, CBX2, CBX4, CBX6, CC2D1B, CCDC149, CCDC179, CCDC18, CCDC28A, CCDC6, CCDC81, CCDC83, CCDC85C, CCDC88C, CCND1, CCND2, CCND3, CCNE1, CCNJ, CCNJL, CCNT1, CCNT2, CD28, CD2AP, CD3E, CD40, CD47, CD80, CDC14A, CDC23, CDC25A, CDC27, CDC37L1, CDC42, CDC42EP2, CDC42SE2, CDCA4, CDHR1, CDK17, CDK5R1, CDK6, CDK8, CDS2, CDV3, CEP55, CEP85L, CERT1, CFAP45, CHAC1, CHD2, CHD6, CHEK1, CHFR, CHIC1, CHORDC1, CHPT1, CHRNB2, CHUK, CLCN3, CLCN4, CLCN5, CLDN12, CLDN2, CLOCK, CLSPN, CLU, CLUH, CMC4, CMPK1, CMTM4, CNIH2, CNN1, CNNM2, CNNM3, CNOT6L, CNTN3, CNTNAP1, COBLL1, COL12A1, COL24A1, COMT, COP1, COPS7A, COPS7B, CPD, CPEB2, CPEB3, CPNE1, CPSF6, CPSF7, CRACR2B, CREBL2, CREBRF, CREG1, CRIM1, CRKL, CSDE1, CSMD1, CSRNP1, CUL2, CUX1, CWC15, CXCR3, CXCR5, CYB561, CYB561A3, CYB561D1, CYB5B, CYP26B1, CYP2S1, DACH1, DAZAP2, DCAF17, DCAF7, DCAF8, DCLK1, DCN, DCP1A, DCUN1D1, DDX3X, DDX3Y, DEDD, DEF8, DENND1B, DENND2C, DENND4A, DENND6A, DENR, DEPDC4, DEPDC5, DEPTOR, DESI1, DHRS7, DICER1, DIXDC1, DLEU7, DLGAP1, DLL1, DLL4, DMPK, DMTF1, DNAI7, DNAJA1, DNAJA2, DNAJB4, DNAJC16, DNAJC24, DNAJC5, DOLPP1, DPP8, DPY19L4, DRAM1, DRD1, DSEL, DTNA, DYNC1I1, DYNC1LI2, DYRK1B, E2F3, E2F7, EDA, EFCAB5, EFNB2, EGLN1, EIF3A, EIF4E, ELAC1, ELAC2, ELAVL4, ELK4, ELL, ELL2, ELMO2, ELMOD1, ELP1, EMC4, EML6, EN2, ENAH, ENTPD1, ENTPD7, ENTREP2, ENTREP3, EOLA1, EOLA2, EPB41L1, EPB41L4B, EPC1, EPHA1, EPHA7, EPHB2, ERC2, ERLIN2, ESPN, ESRP1, ESRRA, ESRRG, ESS2, ESYT3, ETFRF1, ETNK1, EXOC3L2, EXT2, EXTL3, EYA1, EYA4, EZH1, FAM110C, FAM133B, FAM135A, FAM161A, FAM174B, FAM81A, FAM89A, FAM91A1, FASN, FAT3, FAT4, FBXL20, FBXO10, FBXO21, FBXO22, FBXO33, FBXW7, FCHSD1, FCHSD2, FCRL2, FDFT1, FERMT2, FGF18, FGF2, FGF7, FGF9, FGFR1, FGFR4, FHIP2A, FKBP1A, FLCN, FLT3, FNDC3B, FNTA, FOSL1, FOXK1, FRMPD1, FRS2, FRY, FRYL, FSD1, FSTL4, FURIN, FZD6, G0S2, G2E3, GABARAPL1, GABRA1, GABRE, GABRP, GALNT13, GALNT7, GAREM1, GATAD2A, GATAD2B, GCC2, GCNT3, GDI2, GDPD1, GEN1, GFAP, GGA3, GHR, GHSR, GLCE, GLRX, GLS2, GLUD1, GLYATL3, GNA12, GNAI3, GNAQ, GNAT1, GNPDA2, GOLGA1, GOLGA4, GOLT1B, GORASP1, GPATCH8, GPN1, GPR63, GRAMD2B, GRB10, GRB2, GRK3, GRM1, GRM7, GRPR, GSTCD, HAPSTR1, HARS2, HAS2, HECTD1, HECTD4, HELZ, HEPHL1, HERC6, HIGD1A, HIPK2, HIPK3, HIRA, HMBOX1, HMGA1, HMGA2, HOXA10, HOXA3, HOXC8, HPCAL4, HPSE2, HS3ST5, HSPA1B, HSPA4L, HSPA8, HSPE1-MOB4, HSPG2, HTR2A, HTR4, IARS1, IDH3A, IFT74, IGF1R, IGF2R, IGSF23, IHH, IKBKB, IL10RA, IL17RE, IL7R, ILDR2, INSR, INSYN2A, IP6K1, IPO7, IPO9, IPPK, IRAK2, IRF2BP2, IRS1, ISLR, ISM2, ISOC1, IST1, ITGA10, ITPR1, IVNS1ABP, JARID2, JPH3, KANK1, KARS1, KBTBD2, KCNAB1, KCNC2, KCNG4, KCNIP1, KCNJ11, KCNJ2, KCNK10, KCNMA1, KCNN4, KCNQ5, KCNU1, KCTD1, KCTD8, KDSR, KIAA1549, KIF1B, KIF1C, KIF21A, KIF23, KIF3B, KIF5A, KIF5B, KIF5C, KL, KLC1, KLC4, KLF7, KLHDC8B, KLHL15, KLHL18, KLHL2, KLHL26, KMT2A, KPNA1, KPNA3, KRTAP11-1, KRTAP4-4, KRTAP4-6, KY, LAMC1, LAMP3, LAMTOR4, LARGE2, LATS1, LATS2, LCOR, LCP1, LDLRAD2, LDLRAD4, LGI2, LGR5, LHFPL4, LHFPL5, LHPP, LHX3, LIPE, LITAF, LMAN2L, LMTK1, LRATD2, LRIG1, LRIG2, LRP1B, LRP2, LRP6, LRRC27, LRRC7, LRRFIP2, LRRK1, LRRN3, LRRTM2, LSM11, LURAP1L, LUZP1, LY9, LYNX1, LYPLA2, LYPLAL1, LYZL4, M6PR, MAFK, MAMLD1, MAMSTR, MAN2A2, MAP2K1, MAP2K3, MAP3K13, MAP3K21, MAP3K3, MAP3K4, MAP3K7, MAP3K9, MAP7, MAPK8, MAPK9, MAPRE1, MASP1, MBNL2, MBTPS2, MCFD2, MCRIP1, MCU, MDN1, MED26, MEOX2, METTL8, MEX3C, MFAP5, MFN2, MGAT4A, MIB1, MICAL2, MIDEAS, MIEF2, MIGA1, MINDY2, MIPOL1, MKNK1, MKX, MLLT6, MLYCD, MMD, MMS19, MNT, MOB3B, MOB4, MOCS3, MOV10, MRAS, MRPS2, MTAP, MTCL2, MTFR1L, MTHFR, MTMR11, MTMR3, MTMR4, MXD3, MYADM, MYB, MYBL1, MYEF2, MYLK, MYLK3, MYLK4, MYO1C, MYO5A, MYO5B, MYRIP, MYT1L, N4BP1, NAA15, NAA25, NACC2, NAPEPLD, NAPG, NAV1, NCBP3, NCS1, NDP, NEBL, NECAP1, NECTIN1, NEDD9, NEXMIF, NF1, NF2, NFATC3, NFE2L1, NFRKB, NFS1, NHLRC2, NHSL1, NIM1K, NISCH, NLRX1, NMD3, NOB1, NOL4L, NOS1, NOTCH2, NPAS3, NR2C2, NRARP, NRBP1, NRN1, NRP2, NSD2, NSG1, NSMCE3, NSMF, NTRK2, NUAK2, NUCKS1, NUFIP2, NUP50, NXPH1, OCRL, ODAD4, ODAPH, ODF2L, OGT, OMG, ONECUT2, OOEP, ORC4, OSCAR, OSCP1, OTUB2, OTUD4, OTUD5, OTUD6A, OTX1, P3H2, PABIR1, PABIR2, PACRG, PAFAH1B1, PAFAH1B2, PAFAH2, PAG1, PAGR1, PAM, PANK1, PANK2, PAPPA, PAQR3, PARD6B, PARM1, PARP12, PARVA, PCBP4, PCDH17, PCDH9, PCDHA1, PCDHA10, PCDHA11, PCDHA12, PCDHA13, PCDHA2, PCDHA3, PCDHA4, PCDHA5, PCDHA6, PCDHA7, PCDHA8, PCDHA9, PCDHAC1, PCDHAC2, PCMT1, PCNX1, PDCD1, PDCD11, PDCD4, PDE3B, PDIA6, PDIK1L, PDK3, PDK4, PDLIM5, PDPR, PDZD8, PEAK1, PEDS1-UBE2V1, PELI2, PEX12, PEX13, PEX5, PFKFB4, PGM2L1, PHACTR2, PHF19, PHF20, PHF21A, PHIP, PHKA1, PIAS1, PIAS2, PID1, PIEZO1, PIGB, PIK3C2A, PIK3R1, PIM1, PIP4K2C, PIP4P1, PIP4P2, PISD, PITPNA, PKDCC, PLAG1, PLAGL1, PLBD2, PLEKHA1, PLEKHA5, PLEKHB2, PLEKHH1, PLPP1, PLPP3, PLPP6, PLRG1, PLS1, PLSCR4, PLXNA2, PLXNA4, PLXNC1, PMM1, PNISR, PNPLA6, POLR3F, POM121, POM121C, POPDC1, POU2AF2, POU2F1, PPFIA2, PPIF, PPIL4, PPM1A, PPM1D, PPM1E, PPM1H, PPM1K, PPM1L, PPP1R11, PPP1R2, PPP2R1A, PPP2R1B, PPP2R5C, PPP6C, PPP6R3, PPT2, PRDM11, PRDM4, PRKAA1, PRKAR2A, PRKG1, PRR11, PRR13, PRR15L, PRRC2C, PRTG, PSAT1, PSKH1, PSMA5, PSMD7, PSME3, PSMF1, PTAR1, PTCD3, PTCH1, PTH, PTPN14, PTPN3, PTPN4, PTPRD, PTPRJ, PTPRM, PTPRR, PURA, PWWP2B, PXMP4, QKI, RAB10, RAB11FIP1, RAB11FIP2, RAB23, RAB30, RAB35, RAB3D, RAB3IP, RAB40A, RAB40AL, RAB40B, RAB4B, RAB9A, RAB9B, RAD23B, RAD50, RAD9A, RAF1, RANBP3, RAP2C, RAPGEFL1, RAPH1, RARB, RASEF, RASGEF1B, RASSF5, RASSF8, RBBP6, RBM12, RBM20, RBM24, RBM6, RBMS1, RBMS2, RBPJ, RBSN, RDH13, RECK, REEP1, RELN, RELT, RET, RETREG2, RFK, RFX3, RGMA, RGS5, RGS8, RHPN2, RIC1, RICTOR, RIF1, RIMKLB, RIMS3, RLIM, RNF10, RNF111, RNF125, RNF138, RNF144B, RNF183, RNF213, RNF217, RNF41, RNF43, RNMT, ROCK2, RORA, RPRD1B, RPS6KA3, RPS6KA6, RPS6KB1, RRAGA, RREB1, RS1, RSBN1, RSPO3, RTF1, RTN3, RTN4, RUBCNL, RUNDC3B, RUNX1T1, RYBP, SALL1, SALL3, SALL4, SAMD10, SAMD4A, SARM1, SATB2, SAV1, SBNO1, SCAF11, SCAI, SCN2A, SCN4B, SCN8A, SCOC, SCUBE3, SEC14L4, SEC24A, SEC61A1, SEH1L, SEL1L3, SELENOI, SELENOO, SEMA3A, SEMA3D, SEMA5B, SEMA6D, SENP2, SENP5, SERBP1, SESN1, SESTD1, SETD3, SF3B3, SGCA, SGK1, SGPL1, SH2D2A, SH3BP2, SH3GL2, SHOC2, SIAH1, SIDT1, SIDT2, SIK1, SINHCAF, SIPA1L2, SIRT4, SKI, SKIL, SLC11A2, SLC12A2, SLC13A1, SLC13A3, SLC15A4, SLC16A6, SLC1A2, SLC20A2, SLC22A17, SLC24A3, SLC25A22, SLC25A37, SLC2A14, SLC2A3, SLC30A8, SLC35A4, SLC35B2, SLC35G1, SLC36A1, SLC38A4, SLC39A10, SLC39A9, SLC4A4, SLC4A7, SLC4A8, SLC6A11, SLC6A4, SLC7A2, SLC9A6, SLC9A8, SLC9B2, SLIT2, SLITRK1, SLITRK6, SMAD7, SMIM13, SMPD1, SMURF1, SMURF2, SNCG, SNIP1, SNRK, SNRNP48, SNRPB2, SNTB2, SNX16, SNX29, SOBP, SOCS6, SON, SOS2, SOX6, SPAG7, SPRED1, SPRTN, SPRY4, SPRYD3, SPSB4, SPTBN2, SPTLC1, SREK1, SRP72, SRPK1, SRPRA, SRPRB, SRSF11, SSR1, SSRP1, SSTR3, SSU72, ST7L, ST8SIA3, STK33, STOX2, STRADB, STX1A, STXBP1, STXBP3, STXBP5, SUCO, SUMO3, SUSD6, SUZ12, SVEP1, SVIP, SWAP70, SYDE1, SYDE2, SYNDIG1, SYNJ1, SYNRG, SYPL1, SYT3, SYT4, TAB3, TACC1, TAF5, TAOK1, TARBP1, TARBP2, TASP1, TATDN3, TBC1D16, TBC1D9, TBCK, TBL1XR1, TBP, TBPL1, TCAIM, TCIM, TECPR2, TENM2, TEX19, TFAP2A, TFAP2D, TFCP2L1, TFEC, TFPI2, TGFBR3, TGIF2, THSD4, THUMPD1, TIGAR, TIMM10B, TIPE3, TLE4, TLK1, TLL1, TLR1, TM7SF3, TMC7, TMCC1, TMEM100, TMEM121B, TMEM135, TMEM138, TMEM143, TMEM154, TMEM178B, TMEM183A, TMEM221, TMEM245, TMEM255A, TMEM268, TMEM33, TMEM43, TMEM68, TMEM74B, TMPRSS15, TNFSF13B, TNIK, TNRC6B, TOX3, TP53INP1, TPD52L3, TPM2, TPM3, TPRG1L, TRABD2B, TRAF3, TRAF6, TRAM1, TRANK1, TREM1, TRIM35, TRIM36, TRIM37, TRIM66, TRIP11, TRMT9B, TRPC1, TSC1, TSC22D2, TSPAN5, TSPYL2, TTC1, TTC14, TTC38, TTC39A, TTL, TTPAL, TUBA1A, TUBA4A, TUBGCP2, TVP23C, TXN2, TXNDC17, TXNRD2, UBAC1, UBAP1, UBE2B, UBE2J1, UBE2Q1, UBE2V1, UBE3C, UBE4A, UBE4B, UBFD1, UBL3, UBN2, UBQLNL, UBR3, UHMK1, UMOD, UNC13A, UNC5B, UNC5D, UNC80, UROS, USP12, USP14, USP15, USP25, USP3, USP31, USP32, USP38, USP42, USP44, USP49, USP9X, UTP25, VAMP1, VAMP8, VAPB, VCL, VEGFA, VEGFD, VMA12, VPS33B, VPS4A, VSIR, VSTM2A, VSX1, VTI1B, VWA8, WAPL, WASL, WBP11, WDTC1, WEE1, WIPI2, WNK3, WNT2B, WNT3A, WNT4, WNT7A, WSB1, WWC1, WWP1, XDH, XIRP2, XPO7, XPR1, YAP1, YIF1B, YOD1, YRDC, YTHDC1, YWHAH, YWHAQ, ZBTB10, ZBTB2, ZBTB20, ZBTB33, ZBTB34, ZBTB39, ZBTB43, ZBTB44, ZBTB46, ZBTB7A, ZC2HC1A, ZC3H11A, ZC3H13, ZCCHC2, ZCCHC3, ZDHHC14, ZDHHC15, ZDHHC16, ZDHHC21, ZDHHC23, ZER1, ZFHX3, ZFHX4, ZFYVE1, ZHX1, ZMAT3, ZMYM2, ZNF117, ZNF177, ZNF264, ZNF267, ZNF275, ZNF362, ZNF367, ZNF423, ZNF436, ZNF449, ZNF548, ZNF559-ZNF177, ZNF609, ZNF622, ZNF662, ZNF691, ZNF697, ZNF699, ZNF704, ZNF705A, ZNF705D, ZNHIT6, ZNRF2, ZNRF3, ZSCAN31, ZSWIM3
Column: 12967_2024_5876_MOESM7_ESM.xlsx-hsa-miR-424-5p-hsa-miR-424-5p

Paper: PMC11577717 (part 11 of 12)
